Source: Rummagene, which extracts columns of genes from supplementary tables. Genes are given as human symbols even where the study used another organism, and not in the table's order.

Genes (299): CSE1L, DDX1, DAG1, EIF3B, PRDX5, SF3B1, CADM3, ACTB, RPN1, CSRP2, JPH2, RAB1A, EIF3G, ILF3, FLNB, SPTBN1, MYH14, ACTC1, STRAP, FLII, LAMA4, SCGN, KIF5B, IRAG1, MAP1B, DLD, EIF3H, MSRB3, PSMD3, COPG1, NCAM1, CDC42, TEX26, CSRP1, CAP1, EEF1A1, LIMD1, LDHB, SGCD, TPR, CLIP1, PGM5, BICD2, PSMD4, AP2A2, SCN2A, SRSF1, MPRIP, ACTN4, USO1, PLIN1, CLYBL, NUMA1, FLNC, UCHL1, FHL1, TRIM28, LDHA, DCTN1, RAP1A, EFHD2, PDIA4, HMGN1, ACTA1, TLN2, RBM3, TPM4, COPE, CYB5A, SF3A2, LSM4, ETFB, HMGB1, PRDX1, LPP, PAWR, MAP4, CNDP2, TPM3, HNRNPC, RCN2, LAMB1, SLK, ALDOA, SMC1A, SYK, HIP1, PRDX3, TPD52L2, SLC25A6, EIF3C, APOA4, EEF2, COPB1, CCT6A, SPECC1L, PSMD2, MYH9, HMGN2, STRN3, HIBCH, MYH11, CIRBP, CAV1, TACC1, SND1, ADD1, KPNB1, PZP, GSTM1, LSP1, AIMP1, SKP1, RAB7A, RTN4, HSPB8, PEBP1, SF3A3, ERH, DCTN2, COPA, SRSF2, PURB, PGAM1, ELOC, HNRNPF, PPIA, H1-0, U2AF2, CDC42BPB, NPM1, SGCE, CWC15, TWF1, MANF, POMC, CHGB, LYVE1, EIF3K, BAG2, PALLD, PURA, EEF1B2, SVIL, EEF1D, IPO5, CAPZB, NUCB2, ACAT1, ITIH5, LMNA, SET, MAP1A, RAB14, BCAM, PPP1R12A, WDR1, RALY, CLIC4, MECP2, TPM1, LAMB2, PYGB, MYL9, PTBP2, DCN, PARVA, KRT8, BIN1, ITPR1, NPLOC4, POSTN, PLIN4, SPAG1, EMD, PABPN1, PDIA3, CRIP1, PSMD6, CALU, MYH10, ROCK1, LIMA1, TES, EEA1, LMOD1, ANK3, ACTN1, ZYX, TIMM10, HNRNPD, PGK1, BAG3, EHD2, SFPQ, LUM, F13A1, ACAA1, UBA1, LASP1, CNN3, ACTG1, VAPA, ARPC2, TLN1, RBBP7, BANF1, HMGN5, VASP, CSPG4, HMGA1, DTNA, SF3A1, NEFM, NME2, NID1, CNN1, RHOA, PPP1CB, PTMA, GRID1, PSIP1, ARL6IP5, COPB2, RSU1, ARCN1, CDV3, HNRNPK, MACF1, EIF3D, HNRNPU, SLMAP, LDB3, ILK, PRDX6, FLNA, KANK2, TMOD2, NUDC, KTN1, HSPB1, SGCB, DMD, PARK7, PPP1R12B, PALM2AKAP2, RRBP1, MCAM, CALR, CAND1, TKT, PRDX2, CDC37, PLEC, RRAS, HSPB7, SMTN, BASP1, PDE5A, RAP1B, SPAG9, TPPP3, GFAP, PALM, CRIP2, MYCBP, GPR55, LIMS1, MYLK, LAMA2, ROCK2, LAMC1, TGM2, ENAH, MYL6, P4HB, STX12, EIF3A, L1CAM, LSM5, GBP2, ATP5ME, STIP1, RTRAF, PTMS, TPT1, CBX3, NEXN, SF3B3, LMNB2, PGS1, MTDH, LMNB1, ANK2, NUCB1, CAP2, C6orf58, VAPB, PSME1
Column: 41467_2021_26904_MOESM5_ESM.xlsx-Sheet1-Unnamed_1
Caption: muscle-derived proteins by performing mass-spectrometry on muscle-SN, and we detected 550 proteins (Supplementary Data **2**)  Supplementary Data 2

Paper: PMC8602650
